Paper: PMC3615374
Source: Rummagene, which extracts columns of genes from supplementary tables. Genes are given as human symbols even where the study used another organism, and not in the table's order.

Column: ncomms2532.nxml--No_activity_detected
Caption: incubation of many DUBs with the thiol-reducing agent dithiothreitol (DTT) activated them (Fig. 1a–c, **Table 1**)  The effects of DTT on deubiquitinasesUSP5USP7CYLDUCHL1UCHL3UCHL5BAP1
Genes (7): USP1 USP13 USP14 USP22 USP28 USP44 USP48

Column: ncomms2532.nxml--Activated_by_DTT
Caption: incubation of many DUBs with the thiol-reducing agent dithiothreitol (DTT) activated them (Fig. 1a–c, **Table 1**)  The effects of DTT on deubiquitinasesUSP5USP7CYLDUCHL1UCHL3UCHL5BAP1
Genes (7): JOSD2 OTUD7B PAN2 TNFAIP3 USP53 VCPIP1 YOD1

Column: ncomms2532.nxml--Enhanced_by_DTT
Caption: incubation of many DUBs with the thiol-reducing agent dithiothreitol (DTT) activated them (Fig. 1a–c, **Table 1**)  The effects of DTT on deubiquitinasesUSP5USP7CYLDUCHL1UCHL3UCHL5BAP1
Genes (7): USP10 USP11 USP15 USP16 USP3 USP4 USP8

Column: ncomms2532.nxml--Unnamed_3
Caption: incubation of many DUBs with the thiol-reducing agent dithiothreitol (DTT) activated them (Fig. 1a–c, **Table 1**)  The effects of DTT on deubiquitinasesUSP5USP7CYLDUCHL1UCHL3UCHL5BAP1
Genes (6): USP19 USP21 USP25 USP26 USP29 USP37

Column: ncomms2532.nxml--Unnamed_4
Caption: incubation of many DUBs with the thiol-reducing agent dithiothreitol (DTT) activated them (Fig. 1a–c, **Table 1**)  The effects of DTT on deubiquitinasesUSP5USP7CYLDUCHL1UCHL3UCHL5BAP1
Genes (7): BAP1 CYLD UCHL1 UCHL3 UCHL5 USP5 USP7
